Gene lists read by software from the paper's tables and supplementary files (Rummagene). Names were converted to human gene symbols, whatever the organism studied; row order is not kept.

Genes (6): FABP1, FASN, GAPDH, KDR, MAP2K5, VEGFA
Column: ijbsv10p0171.pdf-0-Gene

Paper: PMC3920172
